Paper: PMC9887579
Source: Rummagene, which extracts columns of genes from supplementary tables. Genes are given as human symbols even where the study used another organism, and not in the table's order.

Column: 41597_2023_1949_MOESM6_ESM.xlsx-Sheet1-Gene
Caption: Supplementary Table 5
Genes (82): CPS1, IFT80, PDPR, SCAF4, SPRYD4, PFKFB2, GLIS3, PPARG, LRRC25, LMO1, BMP8A, FGF21, PPM1K, MLXIP, PDHX, PDE4B, SPI1, SLC7A2, FHIT, KCNK9, SLC16A3, HGFAC, CLTCL1, IL38, MRPL14, PDIA3, PELI3, CCBE1, COBLL1, CDKAL1, FOXP1, CCND1, NADK2, RCN3, PROX2, SUGP1, R3HDM2, CUBN, ALB, RECQL4, TREH, TMEM176B, ABCA6, GLS2, SERPINF2, SLCO1B1, ADAR, SLC30A8, PROX1, HBS1L, NAA25, SERPINA1, HMGCS2, RORA, TP53, SLC1A4, ADAM15, STAG1, FRMD5, ARL16, CCND2, ZCCHC2, HPN, ZNF106, PPDPFL, TENT5C, GADL1, SNRPB2, TBC1D2B, RAB5C, SLC7A6, FBRSL1, ADCY5, CDKN2B, FCGR2B, GCKR, TNFRSF13B, TNPO1, SLC38A4, TUBG1, HNF1A, LDHA
